Gene lists read by software from the paper's tables and supplementary files (Rummagene). Names were converted to human gene symbols, whatever the organism studied; row order is not kept.

Genes (726): BHLHE40, PIK3CD, COL2A1, BMP2, EIF2AK4, CCL11, RB1, ALB, IDH1, ZNF384, ESR1, FCGR1A, TP73, IL1RN, ERVW-1, IL18, FN1, MYD88, PIGR, PKD1, SMARCE1, TXK, WWTR1, LTA, IFNA21, HSP90B1, ERG, HCAR2, NFKB1, VEGFA, MAPK1, GNB5, RASSF1, DAPK1, FCER2, LTBR, NKX2-3, MST1, KDR, TRAF6, PBRM1, PLAU, TAF4B, PTH, MEP1A, INPP5D, BTRC, PLA2G2A, KDM5B, GJC1, CCR2, TNNI3, CACNA2D1, CDK2AP1, NR4A1, E2F4, PPARGC1A, FBLN5, EZH2, SEMA4D, LGALS3, LYN, IL17A, GDF2, CREM, BRMS1, IGF1, ST14, S100A6, ITGA1, ITGAL, MAP2K3, MBD2, UXT, TRIM54, FGF2, LPL, AGT, GNAI3, MEF2D, EIF2AK2, NLRP12, OSM, TGFBR1, TAC4, PTGS2, PRKCI, IL2, CDKN1A, HRAS, XDH, TNFSF10, IL19, PTPN6, MAPK3, HBB, PAX5, S100A8, AR, HOXD11, SPDEF, NPM1, HMGA1, SYK, POU2AF1, IFNA6, IKBKE, SMAD7, PYCARD, SMC3, NR0B2, IRF5, ANGPTL3, LY6E, IL23A, TCF3, THRB, SULF2, CYP2C8, MBTD1, TBP, IL10RA, TICAM2, ASPN, RFXAP, CD40LG, MUC1, RELB, BMAL1, IL32, CSF1, RNF31, TLR2, IFNA5, REST, CD38, HIC1, KLK5, MBTPS1, RARRES2, HOXA9, BIRC2, PDGFB, RAG2, REL, MAPKAPK2, CNTF, MITF, GZMB, CYSLTR2, RNASE1, INS, IFNLR1, IFNA2, CMA1, IFNAR1, HSD11B1, ZBTB16, TRAF2, TNF, STAT6, RUNX2, KDM2B, JAK3, ADRB2, KLF3, ATG16L1, ATF6, MTF1, FNDC5, AHR, IL1B, MEOX1, IFNG, TRADD, MMP13, TNFSF18, NFYB, IFNA14, IL26, NTRK1, IL15RA, GFRA1, NFATC3, ELF3, HOPX, SERPINF1, IDO1, DDIT3, PGK1, IL6R, TREM2, TWIST1, GNAI2, MAP3K14, LY86, ELAVL1, IL20RA, CKS1B, FGF8, CDK12, C3, IL7R, PIP5K1A, RAG1, IGF2, CGA, VTN, FCGR2A, TP53, CRY1, CEBPB, ARSA, CHD4, PTH1R, CARD8, RAPSN, AGER, MTA3, CCL3, BCL3, IFNA10, GATA1, ANXA1, MAPK8, RET, HOXA3, COL1A1, KCNJ2, KCNA3, ACTL6A, PRKD1, KRT14, C5, TICAM1, RAD21, ZFP36, NR1H3, DYSF, IFNA16, CTLA4, BCR, IL1A, IKZF1, S100A9, SELP, NOD2, IL36A, TPSD1, SMPD1, TRAF3, CREBBP, LBP, KDM1A, AGTR1, RARA, PPARG, KIF3A, FASLG, MET, DNMT1, TAB1, NPR1, SULF1, TERF2IP, TNFSF12, LIPE, BACH1, CASP1, OLR1, RUNX1, IRF1, RAC1, AIMP1, LAT, SPI1, STAT4, PSME3, CCL2, MIF, IL10, IFNK, PDCD1, CD226, FOXP3, PER1, FABP4, USF1, CD70, CCND1, YY1, MYCN, CXCL8, IL17F, BCL2A1, F3, ECSIT, SFTPA1, MOG, CIDEC, EHD3, IFI16, ARRB2, APCS, CD83, MYB, RNASE2, DIRAS3, HSPG2, HAVCR2, PRKCD, CSF3, EGR1, ITGB2, SKIL, H1-6, GLI2, BNIP3L, PAEP, SOX9, ZNF219, IL17RA, PTCH1, TIRAP, HRG, PLAG1, E2F8, TERT, GPAT3, PIN1, STAT2, STK40, CTSZ, IL36G, EEF1A2, EEF1D, NFYA, TSLP, CD209, TNFRSF21, CEACAM1, IL36R, NT5E, ACTN4, LGALS9, MEOX2, PRDM1, LGI1, CD69, IFNB1, MAP2K6, SOD2, NUPR1, PML, CEBPE, CSF2, ORMDL3, TNFAIP3, EGF, TYROBP, TFAP2C, IL1R1, IL27, FFAR4, DMP1, TYR, CCL25, ABCB4, SMARCA4, PPIF, BAX, IGF2BP1, IL13, MYBL2, GADD45B, TGM2, ETV4, PDCD4, IL36B, CIITA, MMP2, SFTPD, CD44, FGFR2, CRY2, CTCF, NRAS, RABL6, TAF12, KITLG, DEPTOR, IL7, RORA, C5AR1, TBX2, FOXO1, IFNA4, KAT2B, GLI1, CD46, SPARC, SOX4, GSTA4, SPHK1, GNB1, TAC1, ABL2, THRA, IKBKB, CAMP, LYZ, C3AR1, TLR7, NFKBIA, SCD, PTCHD4, BSG, STAT3, TLR5, SATB1, CDKN2A, PSEN2, SAG, CD86, FBXO32, BIRC3, BIRC5, RETNLB, NAMPT, MMP8, CHUK, TASP1, KCNE3, PDGFD, FPR2, CEBPA, ID3, CMKLR1, BHMT, GJA1, MMP9, ALK, TGFB1, ELN, MAP3K10, CCR5, SMARCD3, LY75, CR1L, P2RX4, BID, TLR9, ANKH, DRAP1, ADORA2B, CXCR3, ITGAM, BRAF, TFRC, SMAD3, EDNRA, KRT17, GNA13, SEMA7A, EP300, MEF2A, IRF4, ICAM1, IRAK4, BMP7, STAT1, POMC, IL33, CYLD, DMD, MEF2C, FAS, IFNE, ADORA3, PF4, BDNF, DPP4, MYBBP1A, SHH, RIPK2, MAP3K1, HOXA5, CEBPD, HIF1A, ULK1, SMARCB1, CXCL2, CR2, DCN, FAT1, PER2, ELF4, HEY2, RBPJ, PTP4A2, MEFV, SRF, RC3H1, BTK, SMO, NCOA2, SCGB1A1, VIPR1, NFKB2, TREM1, NR3C1, MAPK14, WNT5A, CDK4, IRF6, IRS1, IRF3, APOE, CFTR, DUSP1, ASCL2, KLF4, IGF1R, NR1H2, NR4A3, VCAN, EED, TNFRSF12A, TLR4, NFATC2, IFNA7, CTSE, CCN5, E2F1, MUC2, IL36RN, NEK7, E2F7, CXCR4, APP, NR5A1, PTX3, RUNX1T1, ELOVL2, CEBPG, NR1I3, IL11, SOCS1, TNFRSF14, CXCL12, EGR3, TRG, TNFSF13, SERPINA1, IFNA8, KLF6, AHI1, RICTOR, F2RL1, ITGAX, GPR132, HMGB1, JAG2, KDM6A, MSC, DDR2, GPX1, SOX5, CD40, TOB1, CCL5, SIX5, ADAMTS12, SOX11, HSD17B4, ESR2, TIA1, HMGA2, SLC20A2, CKS2, ADIPOQ, ULBP1, BIRC7, PRF1, BCL6, IFNW1, PRKCA, IFNA17, TNFSF15, TNFRSF1A, DYRK1B, CD5, IFNL1, PTPRC, IL15, RGS10, SP1, F2, FAIM, GPC1, GATA3, CD28, HOXD10, NOS2, CRH, STAP2, IRAK2, SCX, RFX5, SCARB1, IL22, INSIG1, IRAK1, EGLN1, AZU1, ASXL1, LCN2, IL12B, RAB23, FLT3LG, MYOCD, TNFSF11, HSD17B13, GAB1, PIK3R1, PTGER2, CCN1, FOXL2, THPO, SELL, OSMR, NCF2, RPTOR, CREBZF, FOXM1, MAP2K5, NEK6, EBI3, TIAL1, HTRA1, LY96, PTPRA, EPHX2, KLF2, IRF7, ARRB1, LAMA3, INHA, MAP3K7, CITED2, FTH1, SMTNL1, TSC22D3, TNFSF13B, CD3E, HOXA10, LSM1, CREB1, HDAC1, NAGLU, IRF8, RELA, TNFRSF1B, KNG1, IL21, MRTFB, HGF, ERC1, SPIB, SAA1, SND1, ICOS, CCN2, JUND, IL4, TLR3, VIP, SELPLG, HDAC5, BACH2, PRKCB, SIRT1, WNT3A, FCER1G, NR4A2, IL3, CORT, CD2, ERBB2, SIRT6, KDM5A, CD14, RBL2, IL27RA, ETS2, MYOG, PADI2, ITGA4, XIAP, ID2, IL6, MAP3K8, EPHB4, CTNNB1, MYOD1, AKT2, PTGER4, TXN2, CD180, PTEN, IL17D, CHRNA1, NLRC4, MTPN, IHH, HDGF, APOA1, IL5, TBXT, PPP2R5C, SRC, TBX21, ETV6, TNFRSF8, BMPR2, HMOX1
Column: pone.0183928.s003.xlsx-RA_baseline-2000-2016_QIAGEN_All_rights_reserved
Caption: Analysis included pro-inflammatory cytokines/chemokines (e.g., TNFSF12 or TWEAK, IFNG, CSF2, S100A8, S100A9) (Fig 5B; **S3 Table**)  IPA predicted upstream regulators.Predicted upstream regulators from IPA are given for the comparison of early RA baseline samples to normal controls and LDA RA samples after 6 months of tDMARD treatment compared to normal controls.(XLSX)  Click here for additional data file

Genes (509): SOCS3, SEMA7A, EED, MYB, CSF1, FRAT1, FOXA1, SPDEF, ATF2, GNAI3, OBP2B, TNFSF11, GAS6, IL12RB2, INSIG1, NLRC4, CEBPG, PRDM1, IGF1, PER2, NCOA2, EZH2, EPHX2, TWIST1, CMA1, BNIP3L, GFRA1, CD47, TNFRSF10B, BMPR2, CD180, STAT5B, CTDNEP1, TCF4, CITED2, PAX2, IL17RA, OLR1, HTRA1, CD209, RAPGEF4, CDKN1A, RARA, RB1, HIC1, ZNF384, ITIH1, AIMP1, CXCL12, RELA, TIGIT, KIF3A, FLT3LG, MERTK, PTPN11, MYBBP1A, SLC20A2, IL17F, RHOA, TLX3, CEACAM1, S100A9, HEYL, TBX2, PTPRC, CCR2, S100A8, HDAC3, RUNX1, EBF1, IL27, TIAL1, PRKG1, ERG, JAG1, PGK1, PTGER2, NOTCH1, HIRA, TIRAP, TBX21, CSF2, TGFBR2, TP63, TAF4B, SLCO1C1, MRTFB, PTPN6, IL15RA, CBX1, IKZF1, TGM2, CD14, PSME3, MBTPS1, IL22, TCF7, AGTR1, KLRD1, IRAK1, TAF12, RABL6, ATF3, LGALS3BP, TAL1, NOS2, E2F8, DCN, TPSD1, EGR1, MTPN, RGS10, PIP5K1A, HRG, PRKCI, JUNB, PDCD1, PTGS2, SGK1, LSM1, BACH2, CTLA4, DLL4, SMAD3, C3AR1, FOXC2, TP73, MMP2, SMYD3, EPAS1, CLCN1, PDGFB, IL12B, MYOD1, CSF3, RAP1B, CCN1, PTK2B, CTNNAL1, IL6R, SOX4, FBXW7, REL, DYSF, YAP1, TNFSF18, ANGPTL3, SIX5, KLF2, IL21, GSK3B, MAP2K5, DUSP16, RAC1, NR4A2, NUPR1, ID3, ID2, ERBB3, DMP1, PLAG1, TXN2, PRKCA, NRAS, SRF, NCOA1, NFYB, PRKD1, SOX9, NKX2-1, NLRP12, HOXA10, SELL, VEGFA, BATF3, GATA2, SHH, GADD45B, CXCR3, FGF8, STAT3, ALB, CCND1, APP, COL1A1, KRT17, GALNT6, OGA, MAP3K10, BCL3, HMGB1, BDNF, IGF2BP1, COL2A1, DDR2, TPP2, FCGR2B, CD5, SMARCB1, BHMT, MST1R, RYK, ALDH1A1, NR1D2, JUND, ESR1, ITGB2, APOE, ZBTB16, MMP9, PYCARD, PTH, IL18, ELF1, MMP13, FOXA3, POU2F1, KNG1, DPP4, PPP2R5B, PER1, CCR1, ASAH1, ZEB1, HOXA9, ZBED6, FBXO2, MAPK14, IL1B, NRG1, TYR, NFKBID, FN1, NFATC1, ERBB2, MAPK3, IL19, ST14, FNDC5, DUSP1, RAPSN, GLI2, NR4A1, MAP2K6, USP4, KLF9, IGF1R, ULBP2, FOXC1, EBF3, BCR, IL4, HBB, PTCH1, ALOX15, CYLD, RETNLB, RASAL3, IDO1, LPL, HGF, TLR4, WNT3A, TNFSF12, NSF, PIN1, IL1A, BATF2, PTCHD4, S100A4, HNRNPK, PDLIM2, SCARB1, MAP3K8, OSM, FOXM1, DSP, GPX1, IFNG, EFNA2, MMP8, ULK1, TYROBP, SRC, TCF3, PPARD, ELOVL2, MTA2, GPAT3, IL15, KLK8, PTH1R, TERF2IP, IL20RA, HIF1A, IKBKB, PIAS1, NFKB1, IL7, H1-3, CAT, SMARCE1, CEBPA, SOD2, EHD3, IL20RB, LGALS9, LCN2, DIDO1, NAB2, SFTPA1, IL2, EGF, KLF14, TRD, BMP7, S100A6, KLF10, CORT, AHR, FTH1, THRB, FBXO32, IPMK, SAG, EBI3, H1-6, JAK3, IL5, CACNA2D1, IL13, ITGAM, CD46, EDN1, TREM1, IL6, FOXO1, VCAN, SLC2A4, CYP27B1, TRIM54, STAT4, PIGR, SP1, MEOX1, HRAS, NFYA, ACACB, LCK, ROR2, NAGLU, PTPN1, CLCN3, CBFA2T3, C3, TLR2, SMO, TNFSF13B, IDH1, CREB1, IRS1, SMAD4, TFAP2A, RXRB, NCR3, TBXA2R, ACAN, PPARGC1A, CYP2C9, RECQL4, BORCS8-MEF2B, KDM5B, AGT, TSC1, SOX5, TGFB1, CXCL9, RECQL, CTSZ, FZD8, CDK2AP1, NFATC3, ADORA3, SULF2, BMAL1, MAPK8IP3, MET, CREBZF, FAIM, GNB5, HDGF, MYOCD, RXFP2, SND1, ELF3, TNF, MYD88, NCR1, CR1L, ICOS, LIPE, SMAD6, PRF1, MOG, MAP2K3, GATA3, MUC1, ABL2, SH3RF1, SOCS2, MEF2D, GATA1, USF1, NDST2, SFRP1, S1PR2, THRA, PLAU, E2F7, IRF3, CCN2, RUNX2, TP53, GLI1, MBTD1, BMP2, CD44, IL10, LRRC32, CTNNB1, TGFB3, SULF1, SERPINE1, ZFPM1, SMARCA4, APLN, HLA-A, ITK, AGER, NT5E, RBPJ, SPI1, TFAP2C, GDF2, TXK, SMTNL1, PKD1, PTP4A2, RORA, JUN, HAVCR1, BTRC, PDE10A, IL23R, LIF, NOTCH3, RNASE2, TEAD4, CXCL16, IGF2, PLAUR, PLAT, MIF, FERMT2, TNFRSF6B, TAC1, AXL, VAMP7, POMC, SMPD1, ADIPOQ, TFAP4, LGALS3, FGF2, CHD4, EPHB4, GREM1, MAPK8, ZFP36, FOS, MEOX2, FBXO42, PIM2, CEBPB, DLL1, USF2, NFIX, MAPK1, ELAVL1, DDR1, CPB2, PDGFD, CDKN2A, MAPK12, P2RY6, CDK4, IKBKE, ITGAX, FAS, BCL6, AGRN, BIRC5, IL18RAP, HSD17B13, BRMS1, MEF2C, CCN4, PPIF, IL1RN
Column: pone.0183928.s003.xlsx-LDA_6_month-2000-2016_QIAGEN_All_rights_reserved

Genes (620): ARMH3, POLN, DDX19A, WDR73, WDR37, ZNF778, ZKSCAN5, LSM7, RBM8A, TCEAL2, RPA4, ACAD11, PIK3C2G, CRY1, ZNF274, L3MBTL1, ELOB, RAD51, CFAP298, LEMD3, BTN2A1, OVGP1, SMYD4, ZNF486, METAP2, HOXD4, HOXD8, TERF1, CCDC89, FBXL2, PPFIBP1, CHRNA7, PCBD1, ARPIN-AP3S2, UBE2V1, HTATSF1, ZNF559-ZNF177, CCND2, SAP18, ENAH, BSCL2, FAH, MTOR, ABCC5, DNMBP, ABCG1, C19orf53, SECISBP2, DDX55, GPR21, ZC3H13, RASA1, TCFL5, CPT1B, SART3, PABPC1L, SPRYD4, IK, NET1, DCDC2, SLX1A, PPIP5K1, ELP6, TRIM44, LPAR1, MIF, ZXDC, DDB2, KRTCAP2, MEX3C, S1PR3, PPBP, TNFRSF10D, SEC16B, STAU1, PROK1, TMEM37, HEG1, PEA15, ARMCX1, RPL7L1, CHMP4B, GLG1, ZNF554, CREB3L4, CENATAC, PDSS2, PLA2G4C, GOSR1, MLC1, ADCYAP1, PCTP, FAM185A, RPL36, PPIE, PEF1, MIPEP, UBIAD1, IFT54, ANO10, TP53TG3D, SMARCD1, GSDMB, GPM6A, PCYOX1L, IAH1, FAM227A, ZNF133, DLEC1, TBC1D7, SPAG8, PPM1E, STEEP1, ME3, ANP32B, ZNF333, HARS2, RBMX2, TBX19, GTF2IRD2B, KRABD4, AGAP6, GABARAP, H2BC21, ZNF732, PSPC1, DOCK5, UXT, B4GALT3, ZNF77, LMAN2L, PISD, DELE1, SPIN4, IPPK, RPS2, ZNF619, CDK12, HBG1, SLC22A4, LRRC37A3, ZNF662, NBPF15, NFRKB, MYO19, FLAD1, CCDC152, KCTD7, KDM4A, UBQLN3, MRPS6, GOSR2, SERPINB6, LAMC1, NBPF12, LARS2, CYP46A1, DHRSX, GOLGA1, VTI1A, RPS15, MUC16, MPZL1, ACSM5, LRRC37A, KRT15, NDST3, PNRC1, PABPC1, ICAM2, SETD5, CTHRC1, USP40, TMEM185B, POLR1D, ATG16L1, ZMYND8, RHD, MOK, MRPS25, ERG, MKNK1, TRPC4AP, ZNF343, WDR77, CDK4, ATP5ME, COG7, CLTCL1, L3HYPDH, ANKZF1, INO80C, ANP32A, PA2G4, KHDRBS1, LRRC4C, DEFA1, IL16, LRRC37A2, ZEB1, DCUN1D2, TOMM7, NCBP3, RPS16, AMER2, NTS, SLC5A4, NEU3, DUSP22, MKS1, RSRP1, SERTAD4, ATP9B, SHROOM4, TECTA, STARD9, MICOS10, MAP7D2, MRPL24, DNAL1, TERT, ESYT1, CCDC73, PCDHGA9, GRIN3A, NME2, ZFAT, CFAP300, BMI1, FRMD4A, ZZEF1, LIG3, RNF32, TMEM273, PABIR2, CFDP1, LRAT, DGLUCY, GARIN1A, DCUN1D5, HNRNPA1, MT1X, GIGYF2, SERINC5, SMARCC1, XYLB, ITIH4, AADAC, C20orf203, NONO, CERKL, SFMBT1, ZNF623, EWSR1, WWTR1, SLC25A2, TRAPPC10, ZNF701, USP4, ZNF713, RALGPS1, MXRA7, ZBTB43, RPL37A, RBM4B, ACP6, SLC25A37, CDK3, DPCD, ANKRD10, TCAF1, NPIPB3, CYP2E1, PSMG1, FAU, PDCD7, ANAPC15, TBC1D3G, PHKA2, NDUFC1, SYF2, MED27, SLC6A16, DZIP1, NENF, DCTN3, TRAPPC5, CNTNAP3, ZSCAN21, UBR4, RBM15, SMAGP, METAP1D, AEBP2, PHB2, PCDHGB2, RAI14, ALG11, MRNIP, AUP1, TMEM42, COG4, DISC1, ERMARD, ATP10B, WNT2B, GBA2, TMED4, JAG1, PRDM4, SAMD4A, NSRP1, PTCHD4, SELENOM, THNSL2, RPL13A, KANSL1, ATP5MF-PTCD1, SMIM10, HECTD4, IL3RA, MYO18A, ADPRH, TTC21A, PIGV, RFT1, ZNF875, AVPI1, SMN1, ZNF772, RBM14, RPL28, MED18, SURF1, IP6K2, RPL38, COX10, LUC7L3, IKBKB, PURA, PET100, PDE1C, NUDT3, MAGT1, ATF3, TYW1B, MYCBPAP, IMPDH2, EIF5B, RALBP1, MPPE1, RNF125, CLTA, SLC22A5, SUN1, TRAIP, MT1M, KAT7, TAS2R4, CRADD, FBH1, CHD2, RAD52, SLC4A5, SPINK1, MAP4K4, TIMM8A, AGAP4, ANGPT2, C9orf40, TCEAL4, TMEM177, CDC26, MSI2, PCDHGB3, CNN3, KSR2, PCDHGA8, HIGD1B, GABRE, NUP85, WDR83OS, HINFP, CHTOP, ATPAF2, CHCHD2, FAM234B, ZNF718, ZNF671, HS6ST3, AGAP9, ACLY, IFT172, BCAS3, H4C8, FAM124B, TBC1D3, PNMA2, ARHGEF33, POLR1H, NBPF10, KIAA1958, CTSG, EID3, DIRAS2, DPAGT1, SF3B5, ZDHHC5, GANAB, SEC24C, ZNF558, TRAPPC2L, SRA1, NDUFA11, RAE1, SMG7, ZNF708, DEPDC5, RUMY2, ST8SIA3, MANEAL, TRRAP, TFDP1, SLC26A6, LRTOMT, RPL18, SMCR8, UTP14A, ERCC5, ZNF850, PDPR, UCP3, IFT27, KLHDC9, TCF20, MDN1, MT1A, ZNF589, PLAGL1, ADNP2, IWS1, PHAX, ZNF18, ARGLU1, TAMM41, CNTNAP3B, CAPN3, AVIL, ZBTB5, ZBTB49, SHD, ZBTB40, EIF3F, ARHGEF7, UBXN2A, PAN2, MMP7, RPL13, ZNF251, DPT, SLC38A6, CRTAP, NUCLEOLIN, CFAP36, FAM120C, ACAD8, GATB, RSPO1, DNAH1, PIGU, WDR25, PLP2, CTNNBL1, COPZ2, KLF11, AHCY, ZNF577, RNF213, IGIP, KIF3B, HNRNPUL2, EARS2, DHX35, PIK3IP1, SNX19, S100A13, TMEM41A, LGALS1, UTP3, ZDHHC3, PCYT1B, RUNDC1, CHMP3, SAP30L, TAF12, EXOG, ARSG, FAHD2A, FNBP4, FAM216A, CYP1A1, EIF4EBP3, MICOS13, ANKLE2, BRK1, TOMM22, ITGB3, FANK1, RPS19, CHST10, ZNF407, H4C16, TRAK2, CFAP91, ZKSCAN3, MMP8, THOC5, BRD10, ERCC3, ATXN7L1, AFG3L2, SUOX, MESD, BCL2L2-PABPN1, SPHKAP, PF4, MRPS5, POLA2, NASP, RALGAPA2, XPNPEP1, NICN1, DGKG, TIMM23B, NUDT10, EIF3G, H4C2, RPL8, HEBP1, HMGN5, DNHD1, HNRNPD, RTF2, AGAP5, SLC25A15, CAMP, WDFY2, FARS2, RASSF3, KMT5A, NCMAP, LYAR, ZNF550, PDE3A, RPL18A, CBX1, DEK, GOLGA8T, ACVR2B, SLC23A2, DDX39B, LRRC14B, VPS41, LY6G5B, ETFBKMT, RYR2, PFDN5, CCNK, LRMDA, OGDH, LSM2, N4BP1, CAMLG, UQCR11, ARG2, PALLD, UBE2R2, HNRNPF, LRRC57, PRDM10, ZSCAN30, ARHGEF9, GPR75, CCNI, CERS5, TRMT112, PSMC3IP, TRIM66, PHLPP2, COX6B1, STK36, RNF17, DNAJC9, ST3GAL1, DCBLD1, HNRNPA1L2, GJA5, CDK5RAP1, SNRNP200, ATP11A, ZNF419, TCP11L1, U2AF1L4, DHRS7B, RPS28, IFT122, DHCR24, LRRC37B, SNRPN, STMN2, REXO2, MPI, TAF15, METTL17, SEC31B, SLC47A1, RPL32, RSL1D1, ZNF202, VPS39
Column: pone.0183928.s001.xlsx-coexpression-Module_3
Caption: type using several databases (complete lists of genes in each module are provided in **S1 Table**)  Composition of co-expression modules.Gene symbols are provided for the 20 derived co-expression modules.(XLSX)  Click here for additional data file

Genes (749): CTC1, DIMT1, RPS7, TRIM39, ELOC, RABL2A, CCNL2, ATP5MG, RASSF8, DARS1, PSMC3, RPL14, ACAD10, PGS1, ZNHIT6, DDX50, ZNF470, IPO7, TDP2, DEMA1, CA5B, DNAJC8, C11orf58, RPS5, EP300, GDPD3, ANGEL1, PILRB, SFSWAP, UBE2D2, TBCA, PSMG2, FBXL13, CCT4, KATNAL1, SELENOK, DYNLT1, EIF4E, SCFD2, PPCDC, MDC1, RPLP0, SCCPDH, NDUFB3, RPS12, EEF1B2, MEAK7, RPGR, CREBBP, GREB1, POLE3, POU5F2, AAAS, OSBPL2, H4C3, KATNIP, TCEAL7, RPS25, MRPS21, RTRAF, RBIS, CCDC90B, SEC61G, RPL9, PTPN11, STRC, MYL6, RPS27, PCDHGC5, WDR43, ZCRB1, RPL23, SYNJ2BP, TMEM256, COG1, EIF2S2, ATP5PB, GDI2, SMIM19, CDK2AP1, ABCB6, ABRAXAS1, HNRNPLL, POLR2I, KRT10, TCEAL8, FAM8A1, FAM3C, SIDT2, TMEM127, NDUFB1, UBL5, RPL35, SOD1, RPL19, IVD, RPL15, PCDHGA7, HSP90AB1, FAAH, ITPR3, CCDC25, CARD6, ABCD4, SNRPE, SUGP2, UBL3, TMEM106C, MRPL11, SKA2, PIGX, SFR1, HMGN2, CHMP2A, PLEKHH1, ALS2CL, ESD, RPL39, RPL36AL, RPS8, COPZ1, COX7A2L, ANGPTL5, CCNE2, PFDN6, NPM1, METTL8, ATP5PO, RBBP9, RBFA, MRPL13, PCDHGA12, TRMT44, NXF3, BOLA3, ARF6, HDAC6, PFDN4, SLC22A16, LEO1, HSPE1, EIF3E, CBX3, TPRKB, DIS3L2, GPN1, DYNC1LI2, NBEAL2, GLRX5, TPCN1, HAUS2, C12orf75, PDCL3, LSM5, RAB40AL, PARL, RPL4, NACA, YWHAE, AP3S1, NRF1, GGH, PSEN2, NEK7, EEF1G, TAF13, IDNK, MAGOH, SSBP1, NUP214, ACOT11, COMMD8, HDDC2, EIF2S1, RPL11, INTS3, SMIM26, RPL41, FAM241A, GTPBP2, SLC25A35, LAMTOR2, SLIRP, TMEM143, MRPL54, PIAS3, PHF8, H2AC20, GGCT, MCUR1, RPA3, H2AZ1, ATP5MK, PCDHGC4, RARS1, NABP2, ZFYVE27, C2orf69, SRP9, MAN2A2, RPL27A, CENPT, RECQL5, TPT1, QRICH2, VENTX, MUL1, PPP2R3C, TIRAP, EIF3I, MSTO1, GLYCTK, EIF3H, FAM120AOS, UQCRHL, RBX1, CMPK1, GGT7, THTPA, RPL21, MYL12B, SRRM2, PASK, AMZ2, UBE2E1, SSR3, SLC35B2, GSTM3, ALAS2, CALCOCO1, GPR173, SF3B6, UBE2L3, ELAC2, ATAT1, VTI1B, NDUFB4, RAB4A, METTL9, VRK3, ARL5A, CCNB1IP1, NMT1, TNFRSF21, BLVRB, UQCRB, SUMO2, ZNF76, PRPF38A, NAA40, OST4, DENND3, FAM177A1, RPS4X, C1QTNF6, RPS20, ACAD9, HDHD3, FKBP1A, RPS13, TRIM52, STIMATE, MRPS24, EID1, PPCS, STX16, HSCB, NDUFAF2, DSTN, RPL10A, LMBR1L, DIP2A, CCT8, ARLN, RPL27, UBE2Q2, SMUG1, POMGNT1, DCAF8, MRPL18, TRAPPC9, NDST2, FARP2, TMEM258, ZNF664, POLE, PANK4, HAPSTR1, HPGD, PSMD10, SYAP1, POF1B, UFM1, TM9SF4, RPL35A, TRPV1, COXFA4, VPS29, RBM3, HGSNAT, CETN2, PPA1, FOXRED1, NDUFS5, KLC1, UNC5CL, TRO, NSA2, ERH, ZMAT2, RWDD1, SNRPG, RPL24, CNIH1, TBC1D20, GOLGA7, COX7B, AZI2, UBA52, STOML2, ZSCAN25, L3MBTL2, PIGL, SVBP, SNRPC, GOLM2, KLHL17, CLSTN3, ARHGAP17, AMER1, SNX3, TIMM8B, NOP10, MAU2, PCDHGA5, PIN4, ITGA9, WDR91, NLRC5, RPS26, COX7A2, NDUFB6, KLF13, RPS10, GTF2A2, POMK, RPS15A, POMP, GTF2H4, H2AC6, TEP1, ST13, STRIP1, JAZF1, PLA2G6, BSDC1, TMEM63A, PTRHD1, KANSL3, OXLD1, ARMCX3, CRELD1, SNF8, SOCS4, CMC1, POLR2A, YBX1, ARHGEF11, ITFG2, COX7C, UQCR10, NDUFA6, SAV1, LSM3, GRSF1, SNRPB2, BCCIP, NEDD8, ATP5MF, TMEM230, RBM14-RBM4, COX16, ESF1, NFKBID, PYURF, PIGG, HERC2, SMIM12, RPL34, PTGES3, CHCHD7, WDR59, MORN2, ENY2, ACADVL, RPS3A, SNRPF, DNASE1, CAB39, SRSF8, SLC5A6, TCEANC2, RPL5, AGPAT4, RACK1, CMTR1, MMADHC, TOMM6, CELF1, HINT1, NDUFA2, DNAJC15, NDRG3, UFC1, NDUFA3, CSAD, CTDSP2, RSL24D1, COX6C, DPH7, MST1R, RPL12, RPS24, STRAP, TMEM14A, TTLL4, SUPT4H1, HCN3, ANP32E, RALB, HDGFL3, POLR2J, USP5, MROH7, LYRM1, GGA3, YY1, NXF1, METTL22, PSMA2, POLM, RPS27A, EXOSC1, LCAT, SKP1, QTGAL, NAGLU, CCT6A, OGFOD2, ABHD2, NDUFAB1, RAN, PTGDR, LDHB, KIAA1143, CCDC71, GBF1, MMGT1, GPAT4, TTLL3, MRFAP1L1, DDX56, MARCHF8, TZMP1, RBM33, GON4L, TEX264, COPS9, SLC38A7, COX20, CNRIP1, RCE1, ZNF839, CCNG1, CHCHD1, RNF7, SMS, SMIM20, UQCC5, ZBTB10, MRPS18C, MRPL33, LSM14A, FBXO42, SIK3, RNF20, SWAP70, BAZ2A, RPL26, TAF10, ACTRT3, MFAP1, POLG2, SNX7, SEC11A, PGRMC2, UBE2D3, NDUFA12, H2AC21, RPL17, HYPK, VAMP7, COX17, CIAO3, LSM14B, CCDC125, ATP5PD, MRPL51, SDK1, ITGA10, LYRM4, TRERF1, TBC1D2B, AMT, S100A6, POLR3GL, CEP19, RPL37, RPS27L, EIF4B, SRP14, UBP1, SUMO1, RPL10, SRPRA, RAB6A, FAM229B, ANKHD1-EIF4EBP3, GMFB, USP39, MSH5, BTF3, CDK20, DYNLL1, RPL23A, SURF4, WDR27, TSPAN14, ZC3H10, IER3IP1, IQCN, SMIM11, COMMD6, OGN, SNRPD2, TMEM185A, NDUFS6, PCDHGA10, RPS21, FITM2, NLRP1, PCDHB15, RPL6, MMS19, SETD7, LAMTOR5, ANAPC16, NUP188, NAA30, PRMT7, EIF3L, RMND1, MRPL47, ZNF501, MOCS2, CHKB, TOMM5, EIF1AD, IRAK2, CELF6, TSLIG3B, EIF3CL, ATP5PF, EIF2A, GOLPH3, DENR, URB1, CENPO, DRG1, CCNG2, MRPL52, VILL, LYSMD4, TMEM237, MCM3AP, TMUB2, RPS6, ZBED4, CZIB, SMNDC1, WASHC1, SET, TCP1, RPSA, ZNF174, FTH1, PCGF3, UQCRH, RBMXL1, VAMP1, APLF, NPFF, KAT2A, ARPC1A, ABCC10, HTT, IFT22, CREB3L2, RPSA2, ASXL1, EDC4, FAM156A, MPC2, PIGO, RPS11, ATP5F1E, NHP2, ATP6V0A1, RALGDS, ACCS, RPS17, LLPH, TIMM10, RIOX1, ERN1, C15orf61, PTMA, PMPCA, PRDM15, ZFYVE26, IGBP1, SPIDR, TMA7, CENPL, TGFBRAP1, TTC31, ZNF8, RPS23, SERBP1, C9orf78, TATDN1, COASY, SZT2, NDUFB5, AMBRA1, ZFP91, ETV1, UQCRQ, LGALS3BP, PPT2, RPL31, ZNF592, PI4KA, NADSYN1, BCS1L, CYCS, ATP5MJ, MED12, NAA20, XPC, CLNS1A, CDK5RAP3, HMGXB3, GALT, DHX58, NRROS, VPS16, TANGO2, AKT3, ATXN7L2, RPS18, SPPL3, RPL29, SNU13, LCLAT1, PVR, UBA7, HEMGN, DGCR8, DPH5, CHKA, RPL7, EIF3M, PNRC2, CLCN6, PPP1R3E, CASP2, ANKRD13A, MAK16, MTRES1, FCF1, NDUFB2, MINDY4, ANKMY1, SEC61B, CSRNP2, SUMO3, COPRS, RPS14, GP1BA, HSFX2, RPL30, TBCEL, C20orf96, CMAS, DNAJC2, POLR2K, GTF2A1L, GLYATL2, RPL7A, PCDHGA11, SGTB, PSMA6, PI4KB, EIF1, LTB4R, FHIP1B, LTO1, RPS29, NAP1L1, ARRDC4, LAMB1, COQ4, RAPGEFL1, CHMP5, TMEM234, RPL36A, THG1L, ZNF275, DDHD2, RNF11, ARAF, C17orf75, LSM6, GLTP, CUL9, HNRNPH3, EDC3, NFATC2IP, BRMS1L, ZFAND1, CCDC180, NUTF2, RPS3, RPL22, OCIAD2, NDUFA1, RBM34, ABCC1
Column: pone.0183928.s001.xlsx-coexpression-Module_4

Genes (525): SPEF2, MAT2A, ATAD2B, KANK3, ZNF493, TTI1, ARHGAP19, METTL21A, ZBTB25, ZNF678, TRIR, NDUFA10, CYP21A2, TDRP, CCDC30, TAS2R14, ZNF460, SLC46A3, OTULIN, CHD8, FBXO22, LARP4B, ALG13, TARBP1, NOM1, LRIG2, LMLN, PPP6R3, C2orf68, ZNF224, ZNF44, ZNF337, SRSF2, PRPF8, PTCD3, KIN, NAIP, METTL3, TGFB3, FNTB, SPICE1, NPHP3, EXOSC10, NSUN6, UBXN1, ADAM20, MSL1, NEK3, PDAP1, MIS18A, CEP152, CEND1, ZBED5, HSD11B1L, DNPH1, DMTF1, ZNF248, SENP5, AMY2B, MRI1, UGGT1, FOCAD, YBEY, ZBED8, TMEM260, HEXIM1, RUFY3, ANKRD36, MEIS1, RUMY4, SPATA6L, FBXW4, PNISR, SLC35D1, DDX5, PARD6G, SPRTN, NOL7, CEP135, GDF11, PIK3R4, AVL9, MYSM1, ARL10, EDRF1, EFHC1, RRS1, ELP1, RNPC3, ACTL10, TNFRSF6B, HERC1, MADCAM1, KCTD1, ZCCHC24, NTN3, FBL, ZNF195, CRACDL, NUDT16, RIPK1, CRACR2B, GGN, GPCPD1, ENSA, TRAF5, SLC5A9, TLE5, KDM4C, ZSCAN12, ATG2B, REEP2, PJVK, AGO3, LMTK3, SNX14, SPG11, PRDM8, CISD3, RCOR1, CNOT10, DDX17, NELFE, RPAIN, MFRP, ZNF528, CFAP70, TBX2, RNF34, PARP6, EEF1D, TSHZ2, EIF4G3, MPHOSPH8, VPS8, GPR52, PITRM1, HSPBAP1, ZBTB47, NKTR, ANKDD1B, NHLRC3, TUSC1, ZNF318, TCERG1, DNAAF9, RBM39, USHBP1, H1-0, LYST, NAPB, LINS1, PRR14L, GUK1, ERV3-1, KANK2, TRMT11, RELCH, CNTRL, NOXO1, CCDC174, RBSN, DNAJC16, NSD1, ZNF75D, UCK1, OGT, MRPL23, PTPN21, RBM6, VMA22, ZNF26, ZNF491, TUBGCP5, GRIN3B, PIGM, ARID3A, GADD45G, TAF3, HUS1, CYP2R1, AHI1, FOXO4, CUBN, CFAP184, SRSF11, ASB3, FAM133B, CNKSR3, TTLL11, ZNF808, PDF, RAD51B, MTCP1, CHORDC1, ZBTB37, CFAP44, ANTKMT, SH3BP5, TMEM39A, TMTC4, ZNF17, AP4S1, TAS2R30, DACT3, S100PBP, ZFTA, ZNF578, ULK4, FYRD1, RNFT1, OTUD3, PRPF3, ACBD7, SHPRH, CTAGE6, PIANP, ATXN7, PTCD2, NCAPG2, TAS2R5, FBXL22, ZNF266, MAP3K4, BASP1, CLEC2D, FAM43A, TNRC6A, ABHD3, CCDC171, U2AF1, ANKFY1, CEP83, BHLHE22, DCAF4L1, CPEB4, SNX25, RGPD8, ZNF75A, ATP5MGL, SMIM5, DET1, WFIKKN1, RAB13, CAVIN1, ARL6IP4, VSIG8, CAPS2, TTC14, RAPGEF2, PCSK1N, TAX1BP3, BAG1, INTS4, MTCL3, ANAPC5, JOSD2, ANKRD36B, HPDL, HES4, EBLN2, ZNF256, METTL16, ZMAT1, TMT1A, ZNF543, FAN1, TAS2R50, NVL, VHL, C6orf163, MCM9, MIA2, KIF1C, NEIL2, PRKDC, KMT2C, NT5C3B, PEAK3, ST3GAL5, PINK1, SLC11A2, UQCC1, ANKRD44, AASS, ZNF132, ZNF559, TBP, FAM90A1, ZNF449, PABPN1, MRPS26, LY75-CD302, PGBD1, JPH3, CCNL1, ARMC2, C8orf44-SGK3, DYNLT4, MBLAC1, ANXA2R, WSB1, CPLANE1, WDR33, UBR3, KMT2A, RTTN, SLC25A27, PLGLB2, NR2C2, TAS2R19, IGFALS, SPAG9, BBS4, RIC3, TSR2, TP53INP2, ZNF594, OCLN, ZBTB18, CCAR1, TIGD1, CPLX1, DYNC1H1, TENM1, SREK1, CA11, ZNF568, SPDYE2B, ZNF586, CAPRIN2, ICE1, DENND11, ZSCAN26, ITPRIPL2, CPSF6, ALPK1, MSL3, GNRH1, VPS13B, TBC1D19, LRRC4B, BTAF1, HNRNPM, ZNG1E, KHDC4, NEMP1, ARIH2, HCFC1R1, ATP6V0A2, POGZ, CHD3, EXOC4, RFX3, ADRB2, FAM120B, HMGCR, COG3, SPIN3, CBR4, PTBP2, NARS2, KIF1B, KLHL29, TOGARAM1, POP7, TTC21B, ZNF549, RPS9, PLEKHM3, CIP2A, PPP2R1B, SLC16A11, DDHD1, ATXN2, MDP1, VPS11, KLKB1, MPND, NAPEPLD, AATF, EXT2, SFPQ, HNRNPU, OR2A1, SRSF5, OXNAD1, USP49, DGKH, ZNF773, GANC, KDM3A, UNC5A, SMG1, CCDC144A, RGPD5, POLR2J2, GAB3, QRICH1, CRMP1, CDC16, OXT, CLK1, C2CD4C, ABCA5, SLC22A15, COL9A3, PRIM2, PALM3, CCDC14, SUPT7L, TTF2, ZNF10, TRAPPC3, ASNS, SETX, CRCP, TAS2R20, EIF3B, MZT2B, SLC33A1, CHD7, TRIM38, C1orf122, ZNF81, ZNF519, SHB, SS18L1, TSC1, A1BG, ZNF721, GRHL1, CENPB, DOCK4, APOBEC3F, MRPL46, TAF1, MLLT10, SSBP3, TAS2R31, SAYSD1, NFYA, TTC17, UBOX5, RILPL2, ANKRD36C, ZNF354B, ZBTB39, AFG2B, TSTD2, CBLB, UHRF2, CLK4, SLC15A2, POLE4, GPR107, ANKRD35, FAM47E, ADAT2, RUSC2, ZNF41, ZNF879, PLEKHA4, ENTPD4, VPS13D, TBC1D32, SLC25A13, SLTM, MARK3, ATP10D, CCDC93, ZNF432, THOC1, RNF148, MED14, EPG5, STAMBP, FAF2, TAS2R13, CARHSP1, ZIK1, RFLNB, KIAA0753, PHPT1, HERC3, CYP20A1, INTU, TRMO, BRD8, GJC1, ZNF396, PACRGL, EXOC6B, TMEM151B, TMEM160, ASB16, FRAT2, FGFBP3, SLC35B3, BBS2, SYNE3, NICOL1, MTMR4, ZNF443, LRRC66, MLH1, KDM3B, MACF1, TYW1, YY2, B4GALT4, MTMR1, NCOR1, NCAPD3, THADA, MYCN, PAPOLB, SNRNP35, ZNF211, TNRC6B, ZNF117, ECD, SPDYA, TUG1, HIRIP3
Column: pone.0183928.s001.xlsx-coexpression-Module_5

Paper: PMC5580991 (part 1 of 2)
